Paper: PMC5444835
Source: Rummagene, which extracts columns of genes from supplementary tables. Genes are given as human symbols even where the study used another organism, and not in the table's order.

Column: pone.0178444.s004.docx-0-
Caption: Analyses of differences in individual protein expression levels were also undertaken stratified by sex (**S1 Table**)  Plasma level differences in the expression of the nine significant proteins, stratified by sex.(DOCX)  Click here for additional data file
Genes (9): MYH1, IKZF1, NR2F1, SDHC, FOXO1, LYZ, MSI1, NFKBIE, KHDRBS3
